Gene lists read by software from the paper's tables and supplementary files (Rummagene). Names were converted to human gene symbols, whatever the organism studied; row order is not kept.

Genes (38): AKAP14 ALDH18A1 ANAPC11 ARG2 ARL4C CASP14 CCDC63 CFAP210 CLCNKA DBNL DDT DEFB112 EMC10 FZD1 GAB2 HMGB1 HUNK IL17B KCNIP3 KCNQ5 KRT8 MPZ OSBPL7 PRODH2 PTPRC REG3G RHOC SLC25A15 SLC4A1 SREBF2 SSTR1 SUSD1 SYT2 TAGLN3 VARS1 XIRP2 ZNF354A ZNF714
Column: 41420_2025_2509_MOESM1_ESM.csv--Unnamed_0

Paper: PMC12058992
